Gene lists read by software from the paper's tables and supplementary files (Rummagene). Names were converted to human gene symbols, whatever the organism studied; row order is not kept.

Genes (126): APOA1 ATG16L2 ERBB4 C8A C8G APOC3 TGS1 C2 DOCK11 FGA TRPM3 CDCP1 CFI SPATA22 SERPINA1 ADCY3 AFM HAGHL F5 ACACA CCIN CLU NCOR1 INHA PI4KA F2 PRKDC ITIH4 FAT3 KIF5A ALB SERPINE2 SPP2 OSBP A1BG PLEKHM1 MYO10 CLEC3B JCHAIN ATP10D MYLIP ATF6 SMAD1 KCNJ9 NPEPL1 TYK2 TGFBI F9 TRIM33 C3 APC AFDN TMEM126B HRG PIP5K1A PHLPP1 PDE8A PCLO HPX FN1 COL11A2 C5 CRB2 RFC3 SCN7A GRM5 AHSG FETUB NRAP AGPAT5 TMEM200B IVD ADAMTS20 NAPA ITIH1 LTBP1 APOA2 LAMB1 POLR3A DSPP SNRPA BPIFA3 ZNF609 HMCN2 CD47 DCHS2 TRIP4 RAD1 PLG SERPINC1 IGSF22 C19orf44 MACF1 A2M RAB3GAP2 ADGRF1 AMBP F12 TRRAP SMARCE1 BMPR2 HAUS1 UBE4A HJURP FRMD3 RNF26 CFH C7 SYNE2 FGB FLT1 SRBD1 PSMD4 HP ARHGAP21 CILP2 APOA4 KIF5C TF DHPS IKZF5 C4A PITPNM3 OR1I1 CFB C8B
Column: 40104_2019_400_MOESM2_ESM.ods-FA-Core_Proteins-Total_of_147_out_of_247_proteins_were_considered_for_analyses_60
Caption: MNA, and LNA datasets, corresponding to ~ 65% of total proteins (see Additional file **2**)  Additional file 2: Table S2. Functional analyses

Genes (910): SERPINC1 IL33R NPAS1 RBM19 HJURP CEP152 SF3B1 ARMH3 ARHGAP21 CFI RPL6 EIF1AX ECI2 TTLL8 POMT2 SMARCAD1 NPEPPS FBXO32 ANKMY1 NOD1 DCHS2 RAD21L1 MFAP3L ISG15 DIS3L IGF2R HSPA12A POLB LRG1 JPH3 TXNRD1 TENT5D TFG ENO3 PNMT HK1 ADAMTS5 HR PPP2R1A CARMIL1 ACADM CCDC88C ADCK2 SH3GL2 DTX3L TAP1 NECTIN3 KIF13B PDIA3 DHX34 F9 SPHKAP DYRK4 GOPC ITGA6 EXD3 FZD4 DENND4C ICAM1 SDE2 FCN1 COL4A5 TOP3B ADCY3 PTAR1 KCNJ11 ZFHX4 CSDE1 CFAP300 TM9SF1 RBM33 UBE4A PKD2 KCNAB1 COL11A2 IRAK2 LRRK2 COQ5 GZMA GJA1 KLHL33 VAPB RFC3 TRIM14 SLC25A19 PITPNB RRM1 C11orf97 LRRC7 CRB2 SRP68 IDH3G WSCD1 SMG9 PPARGC1B CRISP1 CYP19A1 NUP160 CPD BPIFA3 RNF26 ADAMTS8 SEMA4F EXO1 ANKH COPS3 SLC1A5 DENND2C FSD1 CFTR AGO2 MFSD6 TYK2 RYR1 RIC1 TAF1A SERBP1 ATP13A1 MOCOS ZNF831 HAGHL EVPL CEBPA GUCD1 SIPA1L2 COL8A2 RPL7 USP45 NCOR1 ASXL2 C1QA TF NIT2 SP7 KCNV1 SLC9A1 BIN1 STRBP SPINDOC ALPK2 CIMIP2A DHX58 RHEB NPEPL1 SHPK SH2D3A C4A NEU1 CHCHD1 AANAT LMLN ARHGAP39 MICU1 SENP5 AP5M1 HNRNPM AP3D1 CFAP263 SERPINA1 HP FRMD3 ARHGAP32 GPRC5B RALY LRIT2 MTCL3 TMEM74B DDX24 CLCC1 SPP2 RNF25 GRM5 MTTP KLHDC4 CILP2 PKMYT1 FBLN1 ART4 ATF6 ABCG4 NT5C2 CACTIN DBH RP1 TNIP3 AAMP ZNF70 IGSF22 NTMT1 TNFRSF19 NMT1 FKBP4 ASXL3 POLR3E CD84 ENY2 ADAM33 EPHB4 NOP2 ITIH1 ALDH18A1 RAD50 PRKCE TFAP2D ESPL1 CCDC171 DCP2 NSD3 PHYHIPL FRYL NLRP4 POLL AMMECR1 EDIL3 SMARCC2 ALG11 SPTAN1 ACACA MZT1 STK26 FGA TBX18 RECQL4 PARK7 SEMA5B SERPINA5 NID2 PPCDC S1PR4 DFFA DDI1 ZAP70 CCIN TERT MKLN1 MAP7D2 MYH10 HSP90B1 SLC30A6 WNT7A CFB RPP40 ADAM20 VPS13A CIBAR2 TCF25 PLEKHA6 NRAP DDX60 NFKBIE NR2F1 HRG PIP5K1A WNT1 TRRAP ZNF175 MTHFD2 MYL1 ATG16L2 TMEM63A TRPC4AP LARS2 TEX2 DGKA RAB11FIP4 RHAG FOXA3 COL4A1 APOA2 PTPRD ST6GALNAC1 SRGAP2 KMT5B ATP10D ERCC6 TRIB3 CEP290 INPP4A AIMP1 POLD1 PCLO C12orf43 STARD9 DSP TRAF4 TSHZ2 PDCL3 KCNA7 RNASEH2A WDR45 AMBP FANCB PIDD1 DNAJC12 WASL DCTN1 BRSK1 TMEM126B MEIOC VNN1 MAP3K21 CFAP298 A1BG BCKDK TMEM204 SNED1 SYNE4 SNX1 ARVCF GOLGA5 CREB3L2 CDC25B JAKMIP1 IKZF5 ATG5 IL1RAPL1 ZER1 FGB IL17RB TOGARAM2 HSPB3 SETD1A QSOX1 C2 DGKI PLEKHM1 GOLGA4 UIMC1 ACACB DENND1C TTI1 NIBAN1 CXCL16 C6 DHFR MAML1 ARPC3 TECTB NWD1 EEF2KMT ERO1B SCP2 TLE4 GRM3 DOK5 PHLPP1 FCN2 IL4R HMCN2 USP28 N4BP3 HCN3 PCNX1 SETDB2 GOLGA3 ANK1 FBLN7 FBXO31 TRIM33 PLCL1 CCNB2 COL19A1 UBA2 DYSF KMO LRIG1 EEF1A1 F12 KLC2 KIF6 ATRN BMPR2 ANAPC5 IL10 OTUD7A ALG9 FAT3 ITIH4 LAMB1 ADAMTS4 NFATC2 MTHFD1 RPAP1 PSMD6 BORCS7 BRD10 SEC22C FAT2 DBF4 MTMR7 TMEM200B GUCA1B CFAP43 EPHX1 SRSF1 SPAG17 DUSP15 CCND2 RAD1 ANO2 BCL2L2 PCBP2 MYO3A DSPP DGKE CARNS1 TTC21A MSANTD3 FAM161A CEACAM16 ALB UBR1 LRBA LPIN3 AFAP1L1 KCNJ9 SPATA22 NCOA2 PDE8A RGS12 SLC18B1 TTC3 TUBB4B TET2 C19orf44 DENND4A HIP1 NHS UBR4 GDPD5 PLEKHO2 INHA FAP CHML SMARCE1 IDH3B KMT2B CWF19L1 CUL7 TRAP1 PHKA1 TSPOAP1 TFAP2C MST1 CCDC185 IFFO1 CDHR1 MGAM2 LCK BTBD2 HNRNPU FOXA1 PLPPR4 TGFBI RIMKLA ANHX RIOK2 ATP7A JPH1 STC2 FETUB SLITRK1 TBX20 METTL15 KIF24 RNASE9 RNF135 CNTN5 SLC5A1 SERPINB7 PPFIBP1 MORF4L2 ACP5 TCF21 AFF3 STAP1 LRRC46 CFP F5 NAPA CDAN1 ZNF764 ZNF45 KBTBD8 RBM27 FGF23 SEC63 TNXB IBSP ANGPTL1 EXOC4 NDUFS1 KCNB1 CAT UNC5CL NEK7 SEC14L1 AARS2 TGS1 MED23 TBC1D2B ZCCHC3 NR2E3 OR1I1 PI4KA BTRC ADM5 WIPI1 CAMKK2 EXOC6 SPPL2C CES1 WDR93 MYL7 ENPP3 MTDH ZFYVE26 ATP4B NCOA3 SLFNL1 KIAA0825 ADAMTS20 RIPK3 TBC1D32 PIWIL1 SH3GLB2 TUBGCP3 PRR30 NTRK2 SHROOM3 KHDRBS2 ZC3HAV1 ITGB7 THBS2 SUCO TRPM3 OSBP CLDND1 AKAP8L PPA1 LPAR1 CALU IFT57 HEATR1 MATK MYO18A C8B CCDC88A ACAT2 ASXL1 ADAMTS15 FAM135A KDM5C SERINC4 XYLT2 AP3B2 GALNT15 MACF1 GCNT7 ABCF1 RPL10L MUC16 PSMD12 CDHR5 SOX14 ADGRB3 EMC2 SMAD1 ALG13 CDCP1 KCNB2 AS3MT NPAS2 TUBB4A RPS6KA3 BYSL TRIP4 UNC80 FYCO1 PRPF39 DMXL2 TRPV2 DPY19L4 C3 DNER HPS4 PAPPA2 SBF2 SPOCD1 ACSL3 DNAH8 FLT1 BMPER STEAP4 TSLIG3B GNAS CD81 POLR3A MTOR CNTN1 ATP1A2 FASTKD1 RBP4 KLHL25 PECAM1 RCC2 AAMDC SHROOM1 DCTPP1 ARIH1 A2M CFH KASH5 RASAL1 YJU2 ADCY10 TMPRSS11F LMOD2 RPS15 PPP1R10 METTL13 MEGF10 APTX CKAP5 KIF5C CLU SH3KBP1 CAMK1G HEG1 ZDHHC18 KDR ANGPTL3 SRBD1 PICK1 TIAM1 PKN3 MIDEAS APC TMPO TSLIG3A PADI3 MYO10 GTF2B SNRPA NANOS2 CPAMD8 ABCC8 MAP1LC3B PDE8B FMO4 ZBTB39 CEP126 DUSP10 CDC40 CD9 AFG2B ZC3H14 DCAF8 VSIG10 KHSRP APOA1 KCNJ14 PTK7 ADCY6 TEX9 COL5A1 AKAP3 TRAFD1 ATP1A1 C7 BAZ2A TMEM43 SEC14L2 RNF213 NT5DC4 SIN3B ALCAM PLA2G7 LRCH4 TUBB2A SETD5 TMC2 STC1 HSPA2 TOP2B CLINT1 DNAJA4 BLMH WDR70 ADGRF1 SPART SRC TPTE2 SERPIND1 KIF2C SERPINE2 LRRC72 AKR7A2 UBR2 PRICKLE2 TMEM168 RC3H2 SOWAHB ODR4 TCEAL3 PRPSAP1 GNB3 FN1 FBXO22 USP2 CD8B CLDN14 KMT2D DOCK11 LARP7 RAB3GAP2 SLTM TMEM200A TMEM177 LTBP1 WASHC1 ATP2C2 CDC73 SLCO4C1 EPC1 TAT WLS APOBEC4 CPB2 PIGO AFM SYNE2 CD5L CCN1 MTMR14 SCN7A PLEKHH3 DAAM2 B4GALT3 N4BP2 ILF3 SYK RNFT1 GNPDA1 NDC80 IVD PSMC6 KLHL13 LMO4 PDE12 LAMC1 THBS1 ARMC2 URGCP EHMT2 CCSER2 CCT3 FLVCR1 STX16 FBXO38 FAM234B ZNF568 GRIN3A PSIP1 HPX FAM193B C5 APOA4 CD47 AHSG TDRD6 AFDN CLEC3B C8G MYOM1 GCN1 C8A PLG CITED1 IL4 OTUD7B C1orf94 SERPINF1 PLXNB3 MAPK8IP3 PCDH15 PMS1 IL11RA LRIG2 KTN1 DGCR2 ANOS1 KIF5A ZBTB12 PSMD4 ZCCHC8 MSL2 STAG1 ZNF609 CASP14 ZFHX3 CILP CST6 SLC5A10 UROC1 TXNDC11 AGPAT5 IGSF9B KRT84 GRHL3 GSTO2 PRKDC KCNMA1 ADNP2 GPR15 IL21 SLC15A3 GALNT2 RIC3 AGBL3 SIX4 HECTD1 RFC1 ATP6V0A4 DSTYK GHITM ITPR3 EDC4 RLIM ESR2 DUSP21 WAPL TGFB3 CDC27 CACNG8 CBX7 TRIM9 DUOX1 MXRA5 NKX1-2 PITPNM3 TP53I11 CDK13 ERBB4 GLUD1 GATA2 IFI30 CDCA4 TLNRD1 IL27RA PEAK1 AKIP1 AKAP13 BNC1 PUS7L RMI1 TMEM132A TMX3 TLR6 MAPK4 ADAT2 KRT35 DPY19L2 TESPA1 ARSG DHX40 SNN GLTPD2 CTCFL P3H4 MAGT1 LMTK1 ADCY2 PRR14L APOC3 C9orf43 BGLAP ITGA5 XAB2 MEMO1 MUS81 MINAR1 IRGC ANXA7 USP40 NRP1 VMP1 ANGEL1 LUM CENPF HAUS1 JCHAIN DLC1 SPEF2 MKNK2 F2 HMMR HEATR5A MPZL1 TOX4 INTU CD177 XKR5 DHPS MYLIP SLC39A4 CNN3 PDCD7 RET LTB
Column: 40104_2019_400_MOESM2_ESM.ods-FA-SNA-Total_of_1_054_out_of_1_627_proteins_were_considered_for_analyses_65
Caption: MNA, and LNA datasets, corresponding to ~ 65% of total proteins (see Additional file **2**)  Additional file 2: Table S2. Functional analyses

Genes (934): CD47 CAPNS1 SPATA13 DCLRE1A APC PCLAF SSTR1 RNFT1 FHAD1 FZD4 LAMA4 POC1B MOGS PSMD4 TF GPR158 BPIFA3 DHFR PTPRZ1 SPTLC2 LIPA PLOD2 ZNF609 MED23 DOCK11 COPA PHEX JAK1 HSPA4L ANKFN1 SPMAP2 COX6A1 CDCP1 SMPDL3B NRTN BMP1 WDR93 LRTM3 NT5E TEX15 GPR153 MAN2B2 LMTK2 SLC8A3 TKT ADAMTS6 KRT84 PEAK1 LRP4 STYX TPCN2 CST6 DHX8 ZP4 RTL6 KIF26B RNF26 NKX1-2 VIRMA TMED2 ZFYVE26 MPHOSPH6 KIF5A SH2D1B COL4A1 ADAM33 IVD PHF6 TJP2 VWA2 MYO1A RSF1 PSTPIP1 DHPS FCN2 C1orf167 FXR1 STXBP3 LDHAL6B MSN ALPK2 NUTM1 FTCD METTL25B MYO7A ACOX1 C6orf62 NT5C2 CGA RUFY2 BLTP2 SPATA20 HEG1 ELOVL3 TMEM126B SCN7A ZNF449 HMGN2 REDIC1 SPOPL TOP2B STRC LEMD3 ACTL7A EDC4 RELA DSC1 ITGB6 THAP11 SLC25A28 GLIS1 SYCE1L EDN3 TMED4 DNAJC6 PTOV1 UBA2 HNRNPM FNBP1L ADAMTS20 MIPEP SYN3 ODAD2 SPTBN5 RPGRIP1 PGK1 PLCL1 RAP1A UBE4A CHST4 NAPA CILP2 PROC COL9A3 PKDREJ EFHB KLF1 PRDM13 RBFA OSBP TMEM87B LDHA CHCHD1 NCAM1 TENT5D UMOD PI4KA ATP4B ZNF106 HCRTR1 RAB11FIP2 GHR ERCC6 RGS3 RNF41 FASN SAXO6 JAG1 HMCN2 CYP2R1 YWHAG UTP20 GRIN2B SLFNL1 RGS11 SLC16A14 C8G SLCO1A2 GLUD1 JAML METTL15 C9orf43 FAT1 VWCE OTUD7A RABEP1 CBY1 PPIG ADA2 CACNA1A LRRK2 RGS20 MORC1 SPP2 CDC23 EDRF1 HSPA4 CASP10 CXXC5 SMAD1 ARID4A CACNA1I YBX2 OR51L1 PRKCG EGFR OR1I1 SERPINC1 CCDC166 ADAMTS9 PEX2 NFKB1 TARBP1 MAP6 VPS13D USP5 HSPH1 OLIG3 SYK RIMBP3 ORC5 SLC26A11 PHC1 TTI1 TNFSF11 MYLIP C7 PTPRO ACO2 NLRX1 OTUD7B HSPA5 CD2AP INHA IL16 FBN1 ASPM PRMT8 INTS1 BMPER TWIST1 SAMD15 CAPN3 DCHS2 KRT26 KCTD20 KANSL2 RFC3 DHX29 LIPG SLC5A9 MTCL2 ABCB1 HYAL1 DGKI A2M TECTB APEX2 SRP68 MXRA5 KIF5B HEATR9 AIMP1 LONP2 RADIL PRELP RPUSD4 STING1 ATRX ANKRD44 RAD54L KLHL35 SNED1 KHDRBS3 ARHGAP11A THOC2 NCOA2 CFH CHRM4 TRPM3 ATG4D LMTK1 DENND4B SYNE2 EMX1 FN1 TCF7L2 HCN4 ICAM5 TRPA1 TSEN2 CACNA2D1 TRIM23 ZNF511 TERF2 LRIT3 PNISR PTPRD BFSP2 CMKLR1 RNF125 PPP2R5B ADAR UBASH3B SBF2 CRAT PRKCA TYK2 MMD2 KIAA1614 PCNX4 BSG C8B HELLS PRKAA2 CYTH2 CLP1 JCHAIN GOLGA3 C3 ATP2A1 BPIFB2 ATG5 APOA4 DYRK2 CORIN SMG9 TLR3 SOD3 ACSS3 MFAP3 FAT2 ZNF521 ATF3 ATP1B1 NOS3 TRH KDM5C LIMK2 RAB11FIP1 ANK1 AOPEP FRMD3 AHSG OR52R1 HOXA5 FLT4 PEX19 MAP1A XKR9 DEF6 FGA APOC3 STMN4 ALB TENM2 AGPAT5 BPIFC COBL MYO1G TMEM200B SLC4A1AP TTLL8 NLRP2 HJURP HOXD1 RBM38 MX2 FGL1 SNRPA IL6ST FILIP1L LINGO1 HIP1R CDH23 SFMBT1 IFT27 AFM HS3ST5 ACAA2 FMO4 GSTZ1 PIP5K1A GCC2 PHLPP1 FLI1 SRPX2 ARMH3 HIF1A KIAA1217 LAMB2 IYD PUS7L DCTN1 UGCG DYNC2I2 TMEM260 SH2B3 INTS2 WDR27 SYNPO2 PLEKHH1 C8A DDX54 CCDC146 GHRHR IARS1 MYOC MTDH NRP1 LIPI DDIAS AP1G2 PIWIL3 VCPIP1 TMPRSS11F LYPLA1 ACAP3 TMEM236 MICOS13 PENK LRRC4C ATXN7 FTSJ1 F9 WTAP NUBP2 F8 UTP6 MDN1 SPATA46 RPN1 CELSR1 LAMA2 SPATA22 BMP2 VTCN1 MYOM1 ESR2 OPN1SW CEP120 ANP32E COL11A2 LZTS1 DLK1 PDP1 SCN2A RPS8 FAM193B BAP1 LRRN3 MAN2A2 CD177 NLRP5 GARIN1A TRAPPC6B ILF3 RIOK2 HIBCH GTSE1 CIBAR1 DARS2 JAG2 ABRAXAS1 KCNJ9 KCNG2 GINS2 TMEM156 CCT4 ITPR3 WRN IKZF5 LRRC74A TRIM33 TM9SF1 PAQR6 POLR3A NPTN ZSCAN4 PLEKHM1 ERN1 HELZ2 ZFP57 RNF144B PLCD4 TCN2 DRG1 MINK1 RAD1 C2 EIF3D NKAP TLN2 CCAR1 EPHX1 RIMOC1 SMC6 TRAPPC14 TP53INP1 CTNNA2 TTLL7 GREM1 LPIN3 PLPPR4 POLR1A RIMKLA DOP1B DKK2 RPE65 CATSPERT TUBGCP6 HAS1 BRSK1 PRDM14 PPP1R9B CFB KCNH4 CENPF DENND1C FETUB GGN LPAR2 AACS HPX ZNF503 HR ATF6 NBEAL2 ABITRAM ATP10D DCBLD1 MDGA1 TTLL3 AMBP PARP15 ZIC4 E2F3 FDX2 KIRREL2 MXD3 P2RX7 KLHL14 ZDHHC8 RIC3 ARRB2 LRIG3 PFKFB3 ERBB4 LAMC1 TXNRD1 OSGEP GTF3C4 RP1 BHLHE22 PDZD2 RMI1 HAGHL DNA2 POMGNT2 LDOC1 ATP6AP2 CD99L2 ZFHX4 PDS5B COL21A1 RASAL1 PSMD6 RNF122 SRBD1 LTBP1 N4BP3 PSAP TNFRSF1B MCEE TCP1 RREB1 PCLO EEF2KMT MB21D2 PPP1R18 CCIN TGFBI CIB4 PSMD10 MRPL2 SLC4A4 DDX55 CATSPERG ITIH4 FOXH1 NAALAD2 NRAP EPS8 ROMO1 XRN2 ARHGAP21 ABCB11 WDR47 IFNGR1 SERPIND1 CECR2 ANKRD54 NF1 KIAA0753 URB2 FBLN1 ARHGAP23 TPO ZNF395 DTX3L RAB3GAP2 STEAP4 TGS1 ACSS2 ACADSB UBTF AK4 MED13 ARHGEF11 NCOR1 KCNJ14 ABHD18 SLIT2 RBM12B LDB3 H3-3A TCF25 EPHA4 NGDN DLG3 ESPL1 KMT5B DNAJC14 EIF4A2 ADARB2 IDH3G MYL6 NISCH PKHD1L1 SLC28A1 WDR64 OR12D3 DIPK2B MTMR1 TP53 FLT1 SYCP1 ZNF157 CCDC90B SERPINI1 CAMK2G ADAP1 AOC2 THRA LRRC7 PAG1 ARHGAP32 NOC4L PHF7 PTPN21 MAST2 TG DGKK TP53I13 FAM135A FCN1 ALG6 KIF5C GGT6 MAP2K6 FAM237B RIGI SDK2 CRB2 WDFY4 DENND4C SIRT3 ATP9B FAM217B MACF1 FGD4 CFAP65 HNRNPH3 TRIM32 CIMAP1C ACAT2 STK16 MYH2 SERPINA1 XKR5 EDEM3 NRSN2 MTPAP CKAP2 DNMT3A LZTR1 ITPRIP SNX19 ITIH1 INHBA NTRK1 CXCR5 F5 WDHD1 AHDC1 STON2 TBC1D2B KLHL1 EIF2AK1 HAUS1 SPAG5 VSIG10 TAF7L APOA2 TUT4 PGM2 DNAAF5 SERPINE2 MBTPS2 CAMSAP3 HTRA1 BEST2 ABCC3 PEG3 ACSL1 ELAPOR1 SYNE4 PDE6C ATP6V0A1 TTLL6 MYBPC2 MT-ND4 ARL2 MYBPC3 EPB41L4B URAD CYP11A1 LMNB1 C19orf44 DDX42 RBM34 KCNV1 NSUN2 COL9A1 APOA1 USP4 F2 TRIP4 ZACN SNAPC1 NIPBL TRIM35 BMPR2 ADCY10 LGALS8 TRRAP LCOR CAPN2 CLEC3B ADAM18 XIRP1 OR1N2 ADGRF1 ADNP A1BG HEATR5A HAPLN2 BCL2L1 USP7 DRC7 CLCA4 PYGM NADSYN1 EEF2K NUP153 FCGR2B LRIT1 HNRNPU RNF215 STX4 RUVBL1 GNRHR HCFC1 NRDE2 MAGEB18 PGLYRP2 ALPK1 C2CD3 TUFM PLG CFI MYO10 SUSD4 ADAMTS19 MRPS18B REXO1 GTPBP10 ESCO2 TP53BP2 FGB CCDC83 GPR52 KCNE4 CABLES2 PFKFB1 C6 SLC40A1 CREBBP MYRF CEP295 DRC1 VMA21 SETDB2 CEP290 CLU KHDRBS2 SRCIN1 TAOK3 BLTP3A WNT16 INPP5F EEA1 MUS81 EIF5B ABCG4 GOLGB1 INTS9 IZUMO3 NUMA1 ARG2 BST1 SKIC3 PROCA1 HORMAD2 PLAU C4A NTRK2 HSPD1 C9 RMND5A PTGS1 PPA1 KRT85 TANC2 C5 SLC26A3 CCR7 AFDN LAMB1 MMEL1 ATG16L2 NHEJ1 DLGAP5 DMD OC90 DPM2 SLC25A14 SSC4D STT3A SOS2 OIT3 ZNF605 KRT8 NPC2 SMCO3 COL7A1 SLITRK1 PDE8A YME1L1 ADGRD1 GALM ZNF565 FLNC ZC3H7A TRPT1 CHST9 GRIN3A CD3E FAT3 TRPM7 ACIN1 PRICKLE2 FGFBP1 PSAPL1 SLC25A13 EWSR1 KDM1A GK IGFALS TEX14 DSPP SORCS3 CUL9 ELMO3 CFP COL6A5 IFIT2 ITGA3 GLB1L HP PITPNM3 CRABP2 QSOX1 LRRC72 NCKAP1L DLAT TLR8 MYH9 FMNL2 PTCD1 FZD5 ADCY3 RYR2 SMARCE1 IGSF22 KBTBD6 ACACA TPH2 CHDH CHRNG CDC42BPG SGMS1 KIF14 ZDHHC18 KSR2 MYH11 KDR CNTN5 RASEF SPA17 F12 TLL2 COL4A6 NPEPL1 SOWAHA RPL19 PDCD10 GSPT2 PRKDC ZBTB48 GRM5 HRG GFI1B ATP13A1
Column: 40104_2019_400_MOESM2_ESM.ods-FA-MNA-Total_of_1_089_out_of_1_698_proteins_were_considered_for_analyses_64
Caption: MNA, and LNA datasets, corresponding to ~ 65% of total proteins (see Additional file **2**)  Additional file 2: Table S2. Functional analyses

Genes (984): CCDC81 GPRIN1 CKAP2 MED23 COL5A2 SLC26A5 VPS72 DNAH11 GLTP KIF1B PIK3C2B EPB41L1 CHD8 RAD54L DGCR2 WNT2B ODF2 LSM7 SFMBT1 PCDH17 CSTF1 KIF1A PCSK7 MTMR14 IGFBP2 SLC28A3 P2RY6 VIPAS39 PPWD1 KIF15 KDM3A CBY1 TGFBR3 TUBA1A ACACA KIF24 IL20 TNFRSF1A RNASEH2A GYS2 EGF IL17REL TRIM9 ATP5F1B MMAA PPP1R16B EEA1 PLPPR5 COL4A3 EDC3 LRRC71 DNAJC5B ESF1 L2HGDH AUNIP CFAP43 MDC1 RIMS2 ERAP1 GANAB ARHGAP39 CPNE5 PPP2R1A TRIP4 KIF20B CCIN ADAMTS6 NDST2 CYP26B1 NUP188 ALDH7A1 AOC2 NIPBL SPINDOC CYP24A1 CNTROB ITGA6 TGM1 GBF1 EME1 TCP1 TOR1AIP1 CDCP1 CDR2L HP CNOT3 IL17RC LCORL STARD9 NUP210L KCTD2 FMR1 KIAA1614 TSEN2 ADA2 ASPH IPPK IPO5 DNAJC21 CEBPZ USP35 CERKL CRB2 LTBP1 TMEM200B MDH1B RBM27 RYR2 DNAH2 ARHGAP42 MMS19 MTERF1 MAP1B MED24 PPM1F WDR64 INTS3 RNF26 ITIH4 TRPM3 SMAD1 CCDC120 ANKS6 NEK9 TRAPPC2 TGFBI ZNF703 SLC5A10 JCHAIN MAP1LC3B OXT PTPN4 ASXL1 NPHP3 TWIST1 SPATA46 TMEM214 PRKDC ZMYM4 POLR3A REC8 TBX18 HK1 AGPAT2 PON2 WDR83OS CPT1B DNAJB13 FOXA1 RARG ADAM18 AFDN EFHD2 KCNMA1 ZMYND12 HAUS1 AMBP DPH5 C7 AFF4 SPINT2 KDM3B ENPP5 PRMT1 CGN ERN1 POFUT4 CLDN3 CEP128 GDI2 KIF13B GFRA2 BMPR2 CD5L LNPEP THOC2 RGN INHA DCST2 TOP3B WDR48 MCCC2 PIWIL1 SRP72 PPP1CB SYCE1L PTPRB CECR2 ANTXR1 MPO LIG4 CCDC89 WDR35 ANKRD33 MRPS30 DTL CBX7 GUCY1B1 UTF1 CES1 KIAA1549L GHITM DNAJA1 NLRP6 HOXB5 NWD2 CCR9 IYD TRIM39 KSR1 C18orf63 PAX2 TMC4 ZHX1 OR52E4 TSLIG3A FEM1C GALM A1BG ACE2 AKAP4 SRCIN1 APOC3 PI3 CALY SDK2 RFX8 MACF1 HELLS OTUD4 MYLK2 ZW10 YME1L1 ZBTB44 TMEM63A ARG1 SART3 COX7A2L DCAF11 SHOX UXS1 TXNL1 STAP2 EFCAB5 XDH SOX9 CCN2 NDC80 SDSL IGF1R CSNK1G3 ARID4A HJURP PDZD2 ICAM2 ITIH1 CDHR1 KIF11 RAD1 RUSC2 STIMATE SERPINC1 VIPR2 PPM1M CEP350 LPAR6 OSBPL7 IVD FGL1 ZNF382 NAMPT ACE SLC5A1 SEMA3G TMEM247 FRMD3 KBTBD7 PGLYRP1 KIAA0232 IMPA1 BFSP2 LMNB1 NOSTRIN NUDT19 ADNP2 KDM5B BLTP2 KIF5B COL11A2 AGPAT5 INKA1 ASPNAT SPAG5 SLC12A1 COL1A2 TBC1D2 IRX4 TM4SF5 CEP152 TRMT1 DUSP11 CIZ1 TRPC1 INTS8 MED9 COL3A1 NCOA4 ZFPM2 COL5A3 ADAMTS5 CEBPA KIF26B SLC1A1 FLRT2 ARPP21 VEGFD ZNF84 AHSG PPP1R15A RBBP5 HECTD1 ATXN7 IZUMO1 SPTA1 GTF3C1 ASNS SNRPA CORO1B DUSP28 GAL3ST4 SZT2 SLX4 OSBP ADCY3 DHPS MED12L ARF5 OBSCN RBM15B C6orf62 CPOX ANTXRL KLHL25 SOCS5 C3 PHLDA1 TEKT3 CCDC185 PLAUR SENP5 TSPAN2 CHST13 DOK1 PCNX4 CDKN2AIP TRMT2A SHTN1 HEATR5B HECTD4 OR1I1 ADARB2 AGBL2 STT3A AUTS2 JAG2 PADI6 DACT2 AGER WARS1 PITPNM3 SULT2A1 NRIP2 ADGRF1 GRIN2B SLC2A2 ARNT2 EOGT RPS4X FNDC1 DDN ACSS2 YDJC FSIP2 OR51L1 ADAMTS20 CDH23 PSMD4 TYK2 ABRAXAS2 PLCB3 GFOD1 UBE4A SMARCE1 SOBP VAPB DBT BMP2 CLCA1 C1QC C8B SCN7A MYBPC2 COL10A1 CDAN1 CENPL CDHR4 HS3ST5 DNAH8 STRIP1 MROH5 IL1RAPL2 ZFAND4 PDE4B SPTAN1 TGS1 CFB LRP4 ZFP57 ABCB11 DNAJC27 KIAA0930 CA8 BMAL1 RAB3GAP2 RNF213 DRGX CYFIP2 ITGB7 ADAMTS9 MTHFD1 ZNF609 NT5DC1 ZC3H7A RIOK1 AK7 ACADSB UBA6 MTTP BBS5 DIP2C DOCK5 TUFM TYR TLR5 SYNE2 C19orf44 DGCR8 EIF2AK3 PRKAR1A UBA1 GALNT2 KHNYN ATP6V1H NPEPL1 DBF4 PTH1R AHDC1 FTCD ARMC2 DAAM1 PRKACA LRPPRC CEP192 KPNA3 MAB21L4 ITGB1 CRYBB2 DNAAF9 COL5A1 CDC42BPA CNOT1 RBM26 MYH2 SMC6 IKZF5 EFHB OPRM1 PSMD1 GORASP2 ZBTB39 USP34 NFKB1 VAT1L NEDD4L SRI CCDC148 ACTL7A CYB5R3 TRPM6 ZNF618 DCLRE1A TBC1D10A ANKEF1 LARS2 HPS3 ADCK2 FN1 SERPINE2 FLT1 DNAAF1 PSMC1 SAXO5 COBL SLC22A7 CAMSAP3 ACAD11 PLCD4 MSTN NBEAL2 APOA1 PTOV1 HTRA4 SIN3B DIAPH2 SORCS3 RTF1 JUP ZPR1 SMAD5 IQGAP1 TNXB XIRP1 TET1 PPP1R12B VDR C8G APLF KIFAP3 VWF ATP10D MIPEP CPAMD8 AZGP1 SNCB SCGB1C1 RPL10L CCR5 SPATA22 MT-CO2 INTS13 RPS6 PCBP2 LEMD2 UBR4 SUDS3 MRPS5 MDFI FETUB CCAR1 CXCL9 CPSF4 CPA6 RTCB PPP2R5B MED12 LRIG1 ASNSD1 CNTNAP5 MYO5C CD47 CYP19A1 HRH1 NELFA DGKA BAZ1A SYN1 VPS13D BDP1 CLN5 PIP5K1A SNRNP200 BOP1 G3BP1 TTC21B CDCA4 MORC1 MUC13 CPT1A ATF6 WDFY4 ANKUB1 PHLPP1 CFI FAP UBR3 COL6A5 PEX13 DLST SYT1 MSX1 CLU NSUN4 ABHD18 LAMA4 TENM4 A2M USP5 MPHOSPH8 PYGM KLRF1 MTREX BLMH GDF9 UTP20 PFKFB4 TRA2A PLIN1 INTS1 SPHKAP EXOG ALDH3A2 ST3GAL5 SCGB3A1 MATN4 IL1RAPL1 HIGD1B KLHL5 DLG3 PTEN NLRP2 EPHA7 ATR APC RPS6KA1 DNAJC13 HABP2 FHIP1B TRIM26 NSD3 TACO1 STRIP2 ARL11 ST3GAL3 SPATA31D1 ADAMTS16 MSANTD2 PRSS23 CLDN11 C11orf42 HKDC1 TBC1D32 PACRGL INPPL1 GOLGB1 DMRTB1 NCKAP5L SCAP USP15 AGBL3 MUC16 PABPC1 PAX5 ZNF831 AMIGO3 ATP2B2 PLEKHM1 NADK2 ADSS2 CENPP SACK1F COPS3 SMTN EFCAB6 TSPYL4 F2 KRT39 KIF25 SERPINA1 CNOT9 GCAT GALNT14 DIAPH1 SRBD1 ENTPD7 CROCC KDM1B TKT COL7A1 CDC42BPG LFNG HSD3B1 NAPA SLC29A3 SHROOM2 TF PGLYRP2 SNCAIP FBXO40 PEG3 SPP2 PEX6 ATG2B BEX3 ZNF346 DLC1 LRP11 CALU PI4KA ANKMY2 BRD8 C8A ANKZF1 HOXD1 CYP17A1 CDK1 NRTN ITPR2 AMACR F12 CMAS CCDC183 HAGHL C2 ALDH1L2 FAT3 TMEM116 CFAP251 MAN2B2 FBN2 IL10 MSH2 IGSF22 APOA2 SLC39A7 KCNC2 ADGRF5 GNB1L ALB TRIM55 PRR14L SH2D3A WDR25 ITGA4 GGN CLUH RPL4 CCNB2 TMEM126B USP7 DOCK11 KLHL28 UNK ZNF384 PRKCSH MSS51 COPS2 NRAP CITED1 PDE8A TDRD6 BPIFB2 DAGLA NAA16 JAML CLEC3B SEMA5B ANHX BPIFA3 EGFR PMS1 IL33R HRG GLI2 PICK1 DNAJC6 FKTN SOD3 ZAN MAP3K6 MDM2 JAK3 SMYD2 KLRG2 RLIM MTHFD2L TRIM67 TRIM4 SLC4A9 EMC3 COX18 APBA3 TMEM200A RFC3 KIF14 GLDC LAMB1 WDTC1 DYRK2 PLEKHH1 ADGRF3 KCNJ9 CADM3 FHL5 TMEM68 FDPS ADAM32 DIXDC1 PCNX1 PTK7 PLCG1 PSMC3 KATNBL1 PCLO ARID3C INSR HSPA5 NCAPH CARD14 GRM5 GARIN3 RUVBL2 FGA MYC ACTMAP ECE1 EPB42 GPR87 SLC10A1 PGAP1 CENPQ CFH ACSL4 COLGALT1 CDC42EP4 UAP1 HECW1 TMC1 B3GAT1 TLE4 GBE1 FOXA3 DCHS2 ECI2 BGLAP RADIL FRMD5 KIF5C MCU CYP46A1 USF3 RASGRF1 PCNX2 PLG CCDC88C AVPR2 EPHA4 TMEM168 SMPDL3A OIT3 HSPD1 SEMA3B NEU1 MYLIP CXCL17 FPGT HMCN2 SLC26A11 MED15 POC1B STAT5B MCM4 PPP1R9B ATG16L2 MYO1A GNB3 SLC39A12 C4A GABRQ ARHGAP21 ARL2 SFI1 TAX1BP1 MYH7 DPYSL3 RAD18 URB2 PARP16 C5 FGB MOCOS IFT80 PLA1A KPNA7 HSPH1 CXXC5 MYH9 TTC6 DDX24 MSLN PACS1 THBS1 TRIM23 COASY NTMT1 LTB4R2 CTTNBP2 GAD1 PRDX1 WNT7A SYT16 ISX ERBB4 DHX29 TTF2 UROC1 AR TMBIM6 MYO10 AOPEP TNPO2 OTUD6B HPX TRIM33 RIC8B HEATR9 POLR3E TUBA8 PLEKHA4 CILP2 F5 IGHMBP2 AFM NEIL1 NCOR1 LRRTM4 AGL TNS4 LDB3 PHEX SIGLEC5 SYNGAP1 TRRAP TET2 APOA4 KASH5 PKD2 LPIN1 MAGI1 PDLIM3 MYCT1 C12orf56 IL18RAP NLRX1 CCDC125 DUOX2 ALDH6A1 TEX15 KIF5A PTPRN ZNF451 N4BP2 SLC25A1 SLC35G1 TLR1 CCDC171 TAGAP RFX5 EPM2A SPTBN5 SYCP1 MYH11 LRIT2 TMEM18 ATXN7L2 C12orf60 NMUR2 TTLL7 YOD1 ANKRD60 MYEF2 DSN1 F9 TRIP11 SORBS3 HTR4 DSPP TSC1 TAOK3 ANOS1 BAP1 ATRN CAV1 CHD4 ZNF605
Column: 40104_2019_400_MOESM2_ESM.ods-FA-LNA-Total_of_1_139_out_of_1_756_proteins_were_considered_for_analyses_65
Caption: MNA, and LNA datasets, corresponding to ~ 65% of total proteins (see Additional file **2**)  Additional file 2: Table S2. Functional analyses

Paper: PMC6902611
